Gene lists read by software from the paper's tables and supplementary files (Rummagene). Names were converted to human gene symbols, whatever the organism studied; row order is not kept.

Genes (7): ACSL4 FTH1 FTL GPX4 IREB2 NCOA4 SLC40A1
Column: 42003_2025_9237_MOESM2_ESM.pdf-32-Name

Paper: PMC12769745
